Gene lists read by software from the paper's tables and supplementary files (Rummagene). Names were converted to human gene symbols, whatever the organism studied; row order is not kept.

Genes (5): CRP ESR1 GNAS IL6 OTOR
Column: fphys-14-1136659.pdf-8-Unnamed_0

Paper: PMC10349330
